Paper: PMC10701433
Source: Rummagene, which extracts columns of genes from supplementary tables. Genes are given as human symbols even where the study used another organism, and not in the table's order.

Column: mmc1.docx-0-Name
Caption: Multimedia component 1
Genes (12): CAT, GAPDH, GCLC, GCLM, GSTM1, HMOX1, KEAP1, MPST, NFE2L2, NQO1, TST, TXN
